Paper: PMC4237993
Source: Rummagene, which extracts columns of genes from supplementary tables. Genes are given as human symbols even where the study used another organism, and not in the table's order.

Column: 4343.nxml--Gene
Caption: IL-1RA mRNA levels in peripheral blood in the KORA F4 study (n = 718) (**Table 4**)  Associations between rs4251961 and rs6759676 and mRNA expression of further transcripts of the IL-1 family near the IL1RN locus in the KORA F4 study (n = 718)IL1RNIL1AIL1BIL37IL36GIL36AIL36BIL36RNIL1F10
Genes (9): IL1A, IL1B, IL1RN, IL36A, IL36B, IL36G, IL36RN, IL37, IL38
